Paper: PMC11993520
Gene lists read by software from the paper's tables and supplementary files (Rummagene). Names were converted to human gene symbols, whatever the organism studied; row order is not kept.

Column: 12672_2025_Article_2216.nxml-Table_2-Markers
Genes (31): CCL2, CCR7, CCR8, CD163, CD19, CD2, CD3D, CD3E, CD68, CD79A, CD8A, CD8B, FOXP3, GATA3, HLA-DPA1, HLA-DPB1, HLA-DQB1, HLA-DRA, IL10, IL13, IL17A, IRF5, MS4A4A, STAT1, STAT3, STAT4, STAT5A, STAT5B, STAT6, TGFB1, VSIG4
